Gene lists read by software from the paper's tables and supplementary files (Rummagene). Names were converted to human gene symbols, whatever the organism studied; row order is not kept.

Genes (13): ATM BRCA1 CHEK2 FANCA FANCB FANCC FANCD2 FANCE FANCF FANCI FANCM RAD51 RAD51D
Column: CAS-111-1375-s006.docx-0-HR
Caption: libraries, containing a customized gene panel of 56 genes selected from DDR genes (Table **S1**)  Click here for additional data file

Genes (7): MLH1 MLH3 MSH2 MSH3 MSH6 PMS1 PMS2
Column: CAS-111-1375-s006.docx-0-MMR
Caption: libraries, containing a customized gene panel of 56 genes selected from DDR genes (Table **S1**)  Click here for additional data file

Genes (7): ERCC1 ERCC4 ERCC5 POLD1 POLE XPA XPC
Column: CAS-111-1375-s006.docx-0-NER
Caption: libraries, containing a customized gene panel of 56 genes selected from DDR genes (Table **S1**)  Click here for additional data file

Genes (10): ATM BARD1 BRCA1 BRCA2 CHEK2 FANCB FANCI PALB2 RAD50 RAD51D
Column: CAS-111-1375-s006.docx-1-gene
Caption: libraries, containing a customized gene panel of 56 genes selected from DDR genes (Table **S1**)  Click here for additional data file

Paper: PMC7156820
